Gene lists read by software from the paper's tables and supplementary files (Rummagene). Names were converted to human gene symbols, whatever the organism studied; row order is not kept.

Genes (683): HS1BP3 HPCAL1 KIF11 IL6ST GM2A IFT57 IFIH1 GDI1 LASP1 HERC3 GPBP1L1 IL10 FGD6 KANSL2 FBXO9 KMT2C GNPNAT1 NUP153 EIF3F ITGA2B GABBR1 DNAH17 FARSB EGR2 INPP1 GPR152 CEP152 GCLC GTF3A IRF3 FBXL12 EXO5 ICMT FYCO1 FRMPD3 TSLIG3B GLRX5 HDAC1 GPSM2 GALK1 IL7R GPR34 GNG10 RFC2 KMT2D RGL1 IPO7 GIT1 KALRN FUCA1 GNAQ GAR1 ENTPD4 PPP1R13B GIGYF1 MAN1A1 TGFBI FNTB HGS MAP2K1 GBP2 HDAC7 GSK3A CTNNB1 FKBP11 FANCD2 HKDC1 HBG2 FMNL3 IL21R GTF2H2 GPHN EVI5 NFAT5 FLII FANCA HIPK3 EVL GPRASP1 FBXW11 KLHL11 KCNK6 LMF2 GTF2E1 FAM185A FERMT3 FRAT1 DERA INTS14 HSD17B3 LST1 IFI30 ITGA6 DYRK2 PTCH2 EPB41L2 HSD11B1 ZNF641 GPLD1 HACL2 DUSP22 IQSEC1 HERC6 LY96 HNRNPU MBTPS2 HPS5 ESPN FAF1 SLC25A46 GTPBP1 GAA KIDINS220 GSTM4 GNPTAB EMC2 MACF1 MS4A1 NLRC5 SNRPB2 FAM168A IFI44 GRPEL1 PGAP3 PCDH1 IKBIP LRP8 HHAT NFKB2 LAMB1 FNDC3A IRF8 LRRC2 GANC GIMAP1 HACD2 GLB1 FAM161A IL2RB GEMIN6 ENPP2 MAFK FAM117A FAS PITPNC1 LGALS1 FGD3 ELMOD3 LMAN2L FLOT2 ERLIN2 KLF8 F13A1 HEG1 GRWD1 FNIP2 GRAP HERC2 LCOR GPATCH8 PCSK1N HIC1 KLF7 GAN F2R HADHA HIP1R IL10RA KYAT3 FBXO11 IFT74 GFPT1 FKBP4 LRRC32 HMOX2 FCGR1A GRK2 IL2 GXYLT1 FOXN3 GGT1 FBXO8 GIMAP6 GADD45A IER5 GABPB1 SUSD4 MARCKSL1 TGFBRAP1 LPIN1 DUSP2 GPR157 GDAP2 SIRAL2 GCLM PNMA5 GPD2 LYRM7 LAS1L GPATCH4 JARID2 IL22 FAM89A OAF HCST FES HDAC2 GSE1 FLI1 GGT7 HMGA1 FTH1 GAB3 IRS2 ISG20 JAK2 HBB ETFB GALNT7 GLIPR2 GON4L FEZ2 IFT20 FOXP1 HIF1A ITGB1 IL16 GOLGA3 SETD1B GLIPR1 GLRX3 GBA2 F11R KMT2A GABARAPL2 KDM7A EXOSC10 FBXO40 ERP27 MRPS6 ITGA5 GTF2F2 FAM8A1 GINS1 GPR174 MAP7 HLA-DOA HDDC3 EXOSC4 EOMES EIF4EBP2 KRT72 LRRC61 FLVCR2 ELL2 IPCEF1 SACK1D GEMIN2 QTMAN HERC5 FCF1 IRF4 MORN3 FLNB FASN FECH IFIT2 EEPD1 EIF2S3 HBS1L ISG20L2 FADD GTF2A1 HSD17B6 INTS4 GLTP EHD1 EPS15 KAT6B DOCK2 CXCL2 HAUS3 HCCS GUF1 MROH1 KYAT1 EIF3L CUBN FAHD2A HEXA GABPA PPARGC1B GBP4 GNE GSR EMC6 DCTN4 ENO3 HBP1 FRMD4B IMMP2L SEC24D GPR35 LCK FSCN1 GZMA GALNS FEN1 FNBP1 FBXO2 EXOC4 HECA KLHL9 FAM120A GCHFR NDUFA13 ENOPH1 FAM174B MPDU1 GZMK FXYD5 CNOT2 HMG20A GGH HSP90AB1 MCOLN1 HTT DHRS1 MRPS15 LEPR GTF3C1 FRMD5 DNAJC9 CDK1 FSTL3 DCUN1D2 HEXB ELOVL6 HERC4 GCNT1 GPR155 KCTD7 HDHD2 ENKD1 EEF1AKMT1 FDFT1 RAP2C HHEX IFT172 GOSR1 GNS GAS2L1 INTS6L FUT8 IAH1 DXO FAM199X POLD3 ENSA GREM1 IER2 GRB2 PPIL6 GADD45B GPBP1 TSC22D3 IGF1R KCNA2 PISD G6PD HACD3 GSTO1 HNRNPA1 FCER1G KRTCAP2 FAM53A HSDL2 DOCK5 FARS2 FKRP MAP3K21 RAB2A ETHE1 ENTPD6 HSD17B8 MMS19 KDELR1 GRAMD1C GK5 IGFBP4 KIF13B GLMP GART FBXW4 GLMN GUK1 KIFC3 PPP4R2 FBF1 KANK3 EGR3 GK GPRASP2 GCC2 ENTPD1 FAM107B HAL MIF4GD GSAP ESF1 MAP3K8 LIPT1 EVC2 GALE GGPS1 EXOSC5 GLOD4 FLT3LG HSBP1 EIF2B5 IFITM3 PLK4 ITM2C KCNH4 GIN1 KCTD3 E2F7 GRAMD4 FAM219B IKZF5 HP1BP3 GNA15 SLC27A4 GSTK1 TK1 KIF16B FAM111A GPR18 GLRX2 GALNT1 FAM229B GFER DUSP14 FAM3C HBEGF HLA-B IL18BP EPAS1 KCP FBXO5 CXCR3 KCNMB4 GLA CNOT12 EXO1 GSKIP IL6R MYO6 FKBP2 ERP44 FBXO4 DNAJC17 FH GPX1 HECW2 GPR65 INTS1 EVI2B IMPA1 NOL3 GMPS CTSD HLA-A NDUFA12 LYL1 FBRSL1 FDX1 PIWIL2 FAR1 RPL26L1 CNOT4 HACD4 FTSJ3 KLF3 ELOVL1 IVD HSD17B11 CES1 ID2 IFT22 HTATIP2 EZH1 GATAD2A GSPT1 GPR15 GABARAPL1 EHBP1L1 HNRNPAB FAM184A GALC IL1RN FCN1 KCTD13 SLC9A5 INO80D FRY FMC1 GOT2 IL17RB FOXK2 INPP4B POPDC2 KDM5C HFE POLR2H HCFC1R1 GMEB1 LARP4 CPT1A HNMT RGS5 ID3 HNRNPA3 PCLAF GMFG JPT1 PAFAH2 FKBP1A HOMER2 EMSY IL15RA FPGT KRT18 IFT46 FAU LIME1 HLA-DPA1 KRTCAP3 GSN GPN3 HSD17B7 HDLBP ESCO2 HAVCR1 GNA13 ITPKB FBXL17 HSPA8 EIF3C GLG1 HMCES HSPH1 FASLG KCND1 FAM162A HLA-DMB ITGA1 FLOT1 GNB5 FUCA2 JAG2 FGFR1OP2 SLC35F3 HAUS8 ELK3 GPR27 GPR183 PARP15 HIVEP2 GMEB2 RND1 ITGAL GKAP1 HOOK3 IFITM1 FADS1 KIF1B FAIM GNB4 GFPT2 FCRL3 KMT5B GALM HLA-F GNL1 IL11RA FUBP3 GPN1 IFI27 GPR107 SYNGAP1 FAM171A1 MYH10 GFI1 HSPB1 GCSH FCGR2A MT2A FARSA HM13 HABP4 FILIP1L GAS7 GRB10 KLHL5 FAM120AOS GPR171 FABP5 GPD1L SMAD9 RNF122 FGL2 MAP3K14 HBA2 GLUD1 HSPA1B MIMS2 IFRD1 IDI1 CGGBP1 GP1BA KDM6B FKBP1B HAGH HOMER1 INSR GIPC1 FBP1 ICAM2 MRPL35 FCHSD2 PSEN1 ERI1 FAM89B GGA2 HINT2 LRRC23 HLA-DPB1 ELP4 RAD51C PDE4A PLIN5 DRAM2 ERG28 CREB3L4 HSPBAP1 IFNG FCGRT IGF2BP3 HUS1 FZD6 GINS2 TIMCC FSD1L EIF4G3 HLA-DOB ERF FYN JAM3 GPSM3 FAM234B HCK IFI35 HSPA13 MAGED2 RNF32 LANCL2 FRAT2 KCNAB1 ENDOD1 IER3 LMNTD2 KDM5B FOSL1 TNS2 GUCD1 EZH2 TMEM127 G0S2 EIF2A FOS HRH2 HSF2
Column: BLOODA_ADV-2025-015894-mmc3.xlsx-Gene_Sets-Unnamed_57

Genes (697): IER5 LAPTM4B EXT2 EZR IL18R1 HSPB1 MSRB1 GTF3A HMBS GNPTAB IL2RA HSD17B8 CRY1 FECH JADE1 FAM174A GNL2 GRK5 FGR KIAA0319L PARP14 IL23A GNAI2 HAUS5 HENMT1 QSOX1 CNPY4 GRIPAP1 EIF4A3 HCST GNG2 HERC6 FICD GMPPA GDI1 FYTTD1 SH3BP5 RGS1 ERLIN1 GUK1 HELZ FLT3 HBP1 IGF1R NDUFS6 FAM162A GPR132 TSLIG3B ELOVL1 INO80C IPCEF1 KLHL11 FH GLT8D1 FNTA ITSN1 GMFG IL7 FAM217B RHOH HYOU1 GCDH HLA-B HSPD1 HPRT1 KAT8 ENOPH1 LAT2 EPM2AIP1 FLT1 LAIR1 GSTO1 HDAC4 KDELR2 GPR174 ERBB3 GPBP1L1 GALNT2 FOXRED1 KLHL2 IL11RA GBP4 DNMT3A GNA11 EOMES GRK3 HIF1A FOXM1 DNAJC9 HDGF GZMB KLRC1 FAM43A FAM204A HERC4 FASN HDDC3 MAP4 FYN GPS2 IFIT2 FBL FLOT2 ICE1 NFIL3 FYCO1 CX3CR1 GM2A PLPP1 FUT7 GTF3C5 MYL12B LHFPL2 IL10RA E2F8 PTCH2 GNB4 DBI HDHD5 EIF2D INPP5K INPP5A FNBP4 IQGAP2 EWSR1 GDPD1 EPHX1 HAL HSPA1B GPN3 MARCKS FCMR KBTBD8 FAR1 GFER FCGR2B FRMD8 IRF4 FLVCR1 GBP6 CSNK1D ISG20 LBR IGFBP7 GMEB1 FANCG ITGA10 CDK5RAP2 ING2 ITGB2 EHD3 IKBKE RHOU KDSR HECA GPR155 GLI1 EMC10 EIF3C FAM120AOS GCSH FBXL5 JPT2 G3BP2 EED IFT88 GSPT1 GMPR FLT3LG FCHO1 SLC39A9 HELZ2 ETV6 FAH F2R GHRL ICA1 EXPH5 TMEM165 IFNG GCFC2 FRAT1 FPGS FOSB FASTKD2 GTF2H3 SNX3 MAD1L1 SLC35F3 MMP9 FAM89A COG1 GPD1L LRRC14 KLHL21 KLF5 EFHD2 ERH HACD3 GLIS3 FAM111A GPATCH3 CETN2 KCNQ5 IFT80 KCTD12 GP5 LACTB2 SNX15 DENND5A HADHA GALM LCK INTS2 PDE9A HIP1R HPS6 FER GSTZ1 KIF1B HLA-DOB H6PD FBXL20 KRT2 ORMDL3 NOMO3 EMP1 KIF5B GALNT12 MECR TLR3 FRAT2 LDHA TSLIG3A IFNGR2 HMCES KLF3 KMO GPR35 HACD1 FUBP1 ERP29 HCFC1R1 GEM GLRX2 HLA-G UBXN11 FMNL2 GPR18 GIMAP4 IL1RAP TUBD1 HCCS GALNT11 FBXL17 EXOSC10 FNBP1L GSTK1 IGFBP4 FOXJ2 GRAMD4 SACK1G TPPP IGHMBP2 ITPR2 IFI27 HOMER1 PTGDS IL6ST PXMP2 HDAC2 FZR1 DTD1 MARVELD2 GTF2I ISY1 GRAMD1C GATAD2A GMFB IL17RA GPA33 ESF1 PRRT2 GRPEL1 GAL3ST4 HSPA13 IQSEC1 GPX7 FNTB GABARAP HSF1 PPM1K F12 GALNT10 JMJD6 HSPA5 JUN HFE PPIA HEXB GFOD1 FGFBP2 RAP1GAP2 FKBP2 GNAZ FERMT3 HIP1 MYO7A ERO1B KIAA1958 ERAP1 TMEM41A HYKK FARSB PTGS2 EIF4B MBTD1 GNAI3 FOCAD PRKAB1 IFNLR1 DLGAP5 GNPDA1 SF3B1 EXOSC7 KLF9 GPBP1 FANCE HS1BP3 IFITM3 IL3RA GTPBP6 F2RL1 LCLAT1 FASLG GNG5 JAK3 MVD GPC1 GAPVD1 ZNF671 DDA1 LRP6 GUSB HVCN1 FOXJ3 IREB2 IRAK3 FCRL1 GNAI1 FAM89B GOT2 GSK3B GAA FBXL12 GYS1 HNRNPAB HCLS1 MAL IDNK CTSB ICAM2 KAT2A FAM221A RFWD3 GOLGA3 GLIPR1 FAM216A NUDT17 KANK3 FHL2 CHCHD7 GPR137B EPAS1 HEG1 DGKZ SACK1D FOXO1 IFT81 KRTCAP2 GALNT7 PCNX2 ING5 KLHL23 GGA2 INPP4A FBXL4 HCK HMGN3 KCMF1 KHK LAMA2 GIMAP7 FBXL14 MDM2 GSDMD FBXO22 NFKBIB FGD6 GEMIN7 IFFO2 EVI2B FRMD4B INTS5 GJB6 EXOSC2 HERC5 FAM120C FBXW11 HYPK IRF7 JAK2 ETFDH GMPS HAUS3 EHD4 LILRB3 GALNT3 GBF1 HSPA1A GANAB DUS4L HSP90AB1 HSD17B11 RPL18 FUT8 INTS6 IER5L GCAT HACD2 GAN EHHADH GTF2H1 EXOSC8 IL12RB1 FGL2 KLHL27 FUNDC2 FBXO28 IL10 GZMH HNRNPF ICAM1 LIMS2 SLC9A8 RASGRP4 HLA-F ETFB GALK1 GCLM HNRNPU IDE ITGAM FCER1G GINS2 HIC1 HMGCR HMG20A FIZ1 GEMIN2 CYBA IRF6 CXCL16 GABBR1 HINFP GABARAPL1 GART RNF213 GRN FKBP7 THEMIS DYNLL1 GLA EAF1 NOP2 IGFBP6 PRKCA KAT14 NAAA POFUT4 PILRA GCA ELOVL5 FADS1 GPR171 KCTD2 LCP2 GLIPR2 MED7 IFITM1 KLRG1 ERI1 GRHPR GSTM1 GPR65 RRN3 LRRC75A FAM241A ING1 GPRIN3 ID3 MACF1 FCGR3A GAS7 MSL1 IRS2 FANCD2 TLCD1 IDH2 IFITM2 INTS11 LEF1 MANF G6PD HDAC8 HK1 IFT20 KLF10 MAP1A GCH1 DSTN GALC HEXA FCHSD1 GDPD5 IDS FBXO31 GALK2 FBXO5 LAG3 LZIC ISG20L2 HUWE1 SIRAL1 GLCE GABPB1 LSP1 HCAR2 HSF2 EVA1B PMM2 GRAMD2B MNAT1 ITCH ERP44 FBXL3 MAN2A2 HS6ST1 FDPS GLS FOSL2 KPNA6 KANSL3 INTS13 ELL2 FAF1 FARP1 GNL3 GON7 HKDC1 FRMD6 GMPPB FABP5 HLA-DQA1 EXOC2 HERC3 GOLPH3L GOLM1 ID2 LEPROTL1 HADHB MASP2 IGF2R RPS3A FEM1C HABP4 HSH2D PTPRO FEZ2 FBXO44 KIF1C GLUD1 GGH GFPT1 IER2 HLA-E HMBOX1 GNPAT FKRP FADS2 GPAM GRK6 GOLGA5 FBXO21 HDAC1 LIG3 GTF2IRD2 GAB3 GLO1 HBS1L HEATR3 IRF9 GPR84 IL7R HBEGF TBC1D10A HAGH HSPH1 FAM53C ELP1 GSN IDH1 HSDL1 HEBP1 IFRD2 HLA-DOA GIPC1 GPR183 GADD45B PLEKHA1 ESPL1 GNAQ HM13 GLB1 KLRC3 FANCA EMB GBP2 GPR55 MAPK8IP3 SLC39A1 HIPK2 LMO7 FAAH IKZF2 FAM168B HIVEP3 HHEX IFFO1 LTB ENO1 GRPEL2 HSD17B10 MAIP1 GNS EIF3D HBB FARSA FKBP1B GPI GNA15 FGGY FCGR2C IKBIP FAM241B FADD ENY2 LAP3 FOS LRRC47 HILPDA FEM1B FGFR1OP2 FLNA MAPK13 EPS15 HOPX HSPA6 KSR1 LFNG GDPD3 HRH2 FCGR2A GLDC CEP57 GPR108 GALE GPR19 NFXL1 NR1H3 PHACTR4 MSH2 HSPA8 FYB1 HELLS KIF5C NCR1 GPX4 PEX11B HCAR3 PLCD1 SEMA4A OXNAD1 FOXO4 KLHL42 PNPLA7 IFI35
Column: BLOODA_ADV-2025-015894-mmc3.xlsx-Gene_Sets-Unnamed_58

Genes (697): KHDRBS1 MAML2 FASLG HSPA1B HPGDS GPALPP1 FILIP1L HLA-DOB GFM2 GLE1 MCOLN2 LGALSL KRT1 KIF23 ETHE1 SMAD1 GRWD1 GAS2 GPN2 KLHL24 GTF2H1 MYO9B FTH1 GBP2 MBTD1 GUSB IL10 KLHDC2 GRHL1 KIF5B EVL F5 FCGRT GPSM3 FCGR2B FGF9 EPHA4 MCAM GPR34 GNS GEMIN6 PGAM5 KAT8 GTF3C6 FAM89B TRO HDAC5 HACD2 KLHL22 IFT20 LLPH FHL2 PRR14 GALE KDSR FYCO1 ESPL1 HDDC2 FRMD5 GTF2H2 HCAR2 PARP14 GIMAP8 METTL2B FGFRL1 GCNT1 ISYNA1 IDS KRT18 KAT2B GPHN GOLIM4 FBXL12 FCGR1A PDSS2 FCMR HM13 GTF2A2 INSIG1 HLA-F RAB37 GABPA GLS KRAS FBP1 GMNN FCHO2 IRF8 GNPDA1 FLT3 FAM241A SRPK1 LY6E FBXW11 GAR1 GSTZ1 GTF2F1 HNRNPA1 HLA-DRB1 HOPX ESR1 DUSP14 GFPT1 RASGRP4 LCP2 ID3 FYN FIS1 DDHD1 HLA-DMB MCRS1 GNPNAT1 GIPC3 GABARAP GNB4 FNDC4 GIMAP6 MYBL2 MT1E EIF6 IDH2 GLMN HDAC7 GPR18 HSPBAP1 HSDL1 LANCL3 HTR2B HDAC2 FRMD4A FBXO25 MAP7D1 FAHD1 MZT2B GLCE GNAQ FGD2 GPX4 TMEM220 GIPR CHPF ETNK2 IFNGR2 PPP3CC INPP4B KEAP1 INTS5 MAGEE1 GOLGA7 KDELR3 JRK KALRN GTF2F2 GCNT2 GABARAPL2 ID2 IL17RA HELB ITGB1 ERAL1 IFIT3 IL12A KMT2E SLC43A1 HERC1 GCLC GNG10 ESAM HLA-B GNG2 IMMP2L HACD1 SEMA4C KPNA1 IER5 FAM185A IMPACT SLC39A7 MATK FAM111A PLXDC1 PANK4 GFOD1 FBXO38 FUOM FOS DCPS HIP1R GTF2A1 GPR132 JAG1 HEXB GDAP2 DOCK5 LYPLA2 GZMA HACD4 GLUD1 GZMH RAB31 HMGA1 GADD45B GGACT IRF1 GGA2 GADD45A PHTF2 NAA16 RND1 IFIT1 LPCAT2 FAM110A LSM12 FAM177A1 KCND3 EHD4 GNL2 EIF1AD FAM13B JAK1 EOMES HLA-DOA GPATCH4 KATNBL1 GCLM LSM6 KATNB1 LIN37 ITGA4 CYLD ERGIC1 MMAB EVI2A GINS1 FLAD1 GGA3 HDAC1 HIF1A GTPBP4 LAS1L HBS1L GRAMD4 GDPGP1 POFUT4 IMPDH2 GRAMD2B KBTBD4 HRH2 DAP FLOT1 HACD3 KLF5 GNL3 HILPDA EVI5 HAUS1 FAM8A1 HSD17B11 HPS1 MRPL49 HDAC4 GSTM1 IER2 FBXL6 FRAT1 PBLD GPC1 FOXK1 IPO5 FRS2 KRT72 IFI27L2 FEN1 ISOC1 HSPH1 KPNA6 HVCN1 HEMGN FANCE GATA6 EXOC6B FPGS HSPA8 LIMA1 FASN HIPK3 ROPN1L GCH1 JCHAIN FBXL4 ETS2 FAM220A NBAS HERC2 GZMK GCFC2 FANCL HAGH HCFC1 LSG1 KLHL20 FZR1 KCNAB2 GNE GSPT1 HCFC2 GXYLT1 FCRL1 HERC3 MAMLD1 IPO11 LGALS1 EPS15L1 TLN2 HIVEP3 GPR180 SACK1G FBXO9 FZD3 FNDC3A ITIH4 GATB HAUS3 RPL23A MYADM FAM162A DYNLRB1 HSPBP1 MAPKAPK2 LIPT1 IL1B IKZF2 MCFD2 HERC6 FIGNL1 LCLAT1 FUBP3 IGF1R FLYWCH1 GRN KMT5A GLRX INPP5K GBP1 KIF20A FAS SSBP1 FRMD6 KIF21A FRMD4B FAH KLF10 HSPA1A IPCEF1 KDM5A LIMS1 CSTB JOSD1 HPF1 GORASP1 FOXO4 IGIP GALK1 KATNA1 GLT8D1 TSLIG3A GPRIN3 ERMN HSD11B1 KIF13B LRRC37A2 IFFO2 PTPRM FBXO10 IDUA REM2 ITGA6 FDFT1 GRB2 EXT1 FBXO33 GTF2I KLC1 RTP4 HNRNPA3 KLRC4 ITGAE JOSD2 FEZ2 HELZ FRYL ETFDH GABPB1 HLA-E FBXL8 HUS1 FAM120B POP7 HDDC3 HKDC1 FBXL15 HSCB GLIPR2 FURIN SEMA6A MAP2K4 HEBP1 MFSD6 HIPK2 KIF1B GSTP1 GEMIN8 HLA-A IFI30 FOCAD IFRD1 GART LYN FBL GALNT12 LDHB GNGT2 KLRG1 F11R GRK2 IL6ST GP5 PTGDR2 EIF5A2 ECT2 MBD5 GPR37L1 GCSH IL10RA CES4A HIVEP2 PTPN1 HERC5 FAAP20 LYL1 MAP2K5 FHL1 HDAC3 SLC39A1 GPR137B FLOT2 ICAM2 HINT1 GRSF1 GLOD4 KLHL26 ERI2 HADHB ERG28 NFKBIZ FAM53B GAS6 FCER1G LMAN2L FAM78A FKBP11 HINFP IRS1 IL2RG PIGN NREP IGFBP3 TP53TG5 HSPD1 FGD4 GYPC MTIF3 HSD17B6 GSR GSTO1 DTD1 KNTC1 EME2 HACL1 FOSB GFER CENPE HSPA9 HK2 FAM120C IKZF1 GNA15 MASTL ZNF710 GPR183 GTPBP6 HCK FANCI GADD45G GPN1 GLRX5 METAP2 FAR2 KIFAP3 GALNT10 GDE1 IL10RB GPX2 GRAMD1A IQCH GAB2 LAG3 FBXO34 HSD17B7 COMMD2 ERBIN DTL FARSB GPR171 FXYD5 FXR1 HERPUD2 FKTN HIVEP1 PRPF19 TSLIG3B IRF2BP2 MDM2 ISG15 HFE SGO2 INVS EMP3 HSD17B10 JADE2 IGFBP4 IFNG IFT81 FBXL3 MAP1LC3B HMGN3 FLNB HYOU1 GPSM2 ICAM1 GLB1 EIF4ENIF1 PRKCQ IFI44L GANAB HLA-DPA1 GGPS1 GNAI1 KCNQ1 EIF3D KCNK5 FAM229B DGKZ GRK3 EZH2 GPD1L GALNT11 GPD2 POLR3B FOXM1 LIG1 HIKESHI LENG8 KLRF1 USP2 LAMP3 FOXN3 ERBB2 FADS3 LGR6 HEG1 NBEA GTF3C1 DUT INTS13 ELOVL6 MAD2L2 CSTA NRGN TBC1D4 GNA13 GMPR2 KCTD7 HYKK RPL30 RIBC2 FERMT3 ECH1 HYI TSEN34 DPF2 IFNAR2 MIS18BP1 FAM117A GSAP EPAS1 GSN FOSL2 IL6R GALNT3 FKBP2 COIL EPS15 IRF7 MAFF HMGB2 TMEM214 GTF3C2 INO80C EIF3J JUNB FAHD2A GPR108 PLA2G6 IL1RN GINS2 RPS6KB2 INPPL1 HOMER1 MBNL2 FBXO5 GLRX3 ING2 HTATIP2 RASSF6 NPIPA1 GPA33 HACE1 GSS HLA-DRA G6PD GIT2 IL11RA KCND1 HDHD2 CHKA SDR42E1 STYK1 IFNGR1 FKBP3 INPP5D HDLBP INO80E FBXL20 GFI1 HOMEZ GOLGA3 FRY PDLIM7 RIMS3 DNM1L HEATR5A FMO5 FBXW4 JAKMIP2 LGALS2 IL27RA GOSR2 FSCN1 FLI1 GTPBP2 FKBP14 NDRG2 CYFIP1 MORC2 OGN FBLN2 GLRX2 NIT2 FASTK HEXA IER3 FNTA IFNLR1 GEM FOXO3 GOLM1 GRINA IL7R IQGAP1 PLEKHM3 GALNT2 LANCL1 ITM2A MEST PIGQ TULP3 GPATCH11 KIR3DL1 IL12RB1 GPRASP2 IFIH1 GOPC ICA1 KIAA0586 IL13RA1 IDH3A
Column: BLOODA_ADV-2025-015894-mmc3.xlsx-Gene_Sets-Unnamed_59

Genes (688): FOXN2 RHBDD2 KIF3C HPGD POLR2H GALK2 ELP6 HLTF CYP2E1 FANCM GINS2 GSTP1 IP6K1 GLIS3 GP6 HDAC1 GPX3 HBEGF ETV6 KCNMB4 FBLN7 HDAC2 IFITM1 FCGR2A EIF2AK4 FXYD2 GSE1 ETNK1 FN1 LNX2 LRRFIP2 GINS4 KLHL15 HSP90B1 IL10RA MAP2K3 GNPAT HLA-DPB1 LRP1 ITGA6 IKZF1 HAL INPP4B FKBP8 KLF2 LRP2BP GLS LAMTOR4 KLHL28 HGSNAT LATS2 GPBP1L1 HEMGN HSF1 GALNT1 NOP10 GLDC FAM117A GNA12 GPAA1 DOHH HLA-DQA1 PPP4R2 GMPPB MFN2 JMJD6 GALK1 HMGN5 FOXO1 IMP4 GLMP IL6R KIF23 HSD11B1 FBXO30 E2F8 GAS7 LPCAT3 LONP2 FOXM1 FAR2 GART GBP2 LAMTOR2 HSPA1B FUCA2 GATA3 GPD1L GEM MN1 KBTBD7 GNA15 IL22 IGF1R KIAA0319L GFOD1 HIVEP3 GXYLT1 MUC1 GBP4 HK2 COPG2 GOLGA4 FES HSD17B8 LRP8 ICAM1 POLR1A IFNAR2 RTP4 FGL2 LAS1L IRGM HERC5 HIKESHI GEMIN8 GORAB TMEM60 HACD2 INPP5A LCP2 NCKIPSD KRABD3 LRIG2 HOMER1 MAP3K8 IL4R ITGB7 HERPUD2 FKBP1A HLF GBP1 KYAT1 GEMIN6 MEX3B HIGD2A INSR MLH3 HIBCH LRRC8D EMC2 EXOC5 GLA CHST12 GZMB HAUS2 KLKB1 LTB GLIPR1 FUT8 EXOC8 IGF2BP3 FASTKD2 HSPA4 GEMIN2 GIMAP7 NKD1 STAP1 RUNDC1 GCH1 PLEK FBXO38 GMEB2 ERAL1 MAP7D1 GPN1 NTRK1 HIPK1 GRWD1 FNBP1L FGD6 HIP1 PHF7 ERCC1 FCGRT HDAC10 KLF13 IREB2 LTBP2 TMCO6 FBXO6 SLC41A1 IL15 ILF3 HELZ2 GALNT2 GAK PRSS36 MAP2K6 FAM241A HVCN1 IKZF2 CHRNG KIDINS220 FBXO25 IL15RA GDPD1 GYPC FGGY FLAD1 MED30 FABP5 ELAVL1 GZMA GCLM GAPDH IL1R1 TTC38 IL6ST EGR1 ITGB2 LRG1 PPIB METTL8 MMP24 GMPS IPCEF1 IFT88 IFT140 FLOT1 GALNT7 GFI1 JAK1 GGH PKIA GABBR1 FTO LSM6 MYL12B PSKH1 FUCA1 PINX1 MYO7A HAUS6 IFRD1 NCF4 KLHL3 PRRT1 NSMCE1 FAM193B FBXL3 ETS1 FBXL5 MACROD1 GGT7 KIAA0753 HIVEP1 LGR6 FBXO5 KCTD12 DAP IER5L IRF2BP2 EVI2B HDAC11 SEPHS2 HECA MCF2 TCEA3 KLF7 HPS4 HERC4 HIVEP2 FOSL2 SH3TC1 DPYSL2 HLA-B NRCAM HHEX DAZAP1 HEATR5A GZMK GPR157 INTS4 GNS ICOS HYKK LPAR2 FAM32A GSTM3 FBXO45 RORC JUNB HELZ MELK MPC2 GAB3 FILIP1L IL2RA MAN1A1 FZD6 ERN1 FGFR1OP2 CYLD IQGAP2 HINT1 TRA2A FRMD3 GPR65 GSK3B GNG7 FOXRED2 DRC11 FAM114A2 HSPBAP1 KLHL11 IL21R IFI27L1 IFIT5 KPNA4 RAB11FIP4 RABEP1 GUCD1 KCNMB3 FAM217B GALNT6 HSD17B11 GMDS IGFBP7 IDI1 LARP7 GOLPH3 IGFBP4 EMC4 FCHSD2 IRAK3 IBTK TWNK GPRASP2 HS2ST1 GPR137B IMPDH2 INPP5K HINT2 DDX19A HADH RSPH3 FCGR2B IFT80 HLA-DRA IL27RA GPR25 HSD17B12 KPNA2 NECTIN3 IL11RA KCNH2 GDF11 KLHL24 GPR146 GALC ERMP1 FANCI SAMSN1 GSAP INTS14 HSPB1 HPCAL1 IL17RE HS1BP3 IL7R GREM2 FBXL12 CUBN RBFOX3 FAM53B IGFBP6 ESCO2 KPNA3 FBP1 FOXN3 LMAN2 DTL EXOC3 GATAD2A RIPK2 RAB33A GRB10 FHOD1 KRT73 GINS1 HLA-DMB LCOR RBL1 GOLM1 LIN9 TTC21B FAM234A RPL10 HMBS FSD1 SERPINE2 IMPACT LAG3 GOLT1B IL2RG HIC1 IKBKB FRMD4B FH ISG20 GLYR1 INTS6 PAM IER2 LRBA TAF1B HLA-DMA LXN GTF2A1 HUS1 FARP1 ESAM GMFG HDHD5 HDHD2 KCND1 EIF2AK1 GPD2 QTMAN HSPA8 GTF2F2 GTF2I ITGAM HUWE1 KIAA0930 FAF1 EXD2 FARP2 INTS1 IP6K2 ITGB3BP GALT MSS51 IQCK IDS IRF9 SLC46A3 HLA-DQB2 MAPKAPK3 FTH1 GRPEL1 LYST GTPBP2 JAM3 FOXP1 HADHA HDAC5 IRF7 HEXA INF2 FYCO1 HDDC3 FERMT3 KLRD1 HLA-DOB HMGN3 FGR GNL2 EIF3K GCNT1 GPR108 GLCE GNPNAT1 HSPE1 GNG10 CORO1B GPX1 ITPKB EFNB1 GSN FKBP2 GPC1 IL3RA HYLS1 FRY EIF3L KIZ HID1 GAREM1 NBR1 HNMT GPS2 GPCPD1 MAP2K2 N4BP2L1 IFT20 FNTB IMMT GINS3 F8 FDPS FRG1 GOT2 SNAI3 RPL37 IFRD2 GLB1 FRMD8 JAK2 ME3 HYOU1 MRPL50 GPR143 LRRC19 FUOM FANCL HDAC6 MBD1 GPR15 CENPF IFT172 ITSN1 GPM6B IKBKG GRN GADD45A HMCES GADD45G IKZF4 INPP5D FMNL3 GNE NCAPD2 HMGB2 GRHPR KRR1 GPHN FAM53C ETFB HTATSF1 FAM120B LATS1 FBXO21 ITGAE GHITM ITPK1 PIK3CD IRF8 FARSA FANCD2 MGAT2 ECSIT FMNL1 LCMT1 IDH1 DAPK2 PDCD1LG2 GRIPAP1 IL2RB FOSB GLCCI1 FBXW8 HACL1 POFUT4 DNAJB1 RAB9B KLHL27 GOSR1 IGSF11 GNAQ IGF2R SLC71A1 MGST3 G0S2 WDR83OS GYG1 KIT GNG5 GIMAP5 FBXO4 HLA-DRB1 KIF15 SH2D1A GFM1 FANCF PLLP FMO5 CETN2 HDAC7 IFNG IKBKE MIS12 GMNN KBTBD11 GADD45B GTSE1 GLI1 GRB2 PGBD1 GLIPR2 FIGNL1 IL12RB1 EXO1 JMJD8 IRAK1 KCMF1 NDUFV3 HAAO IL17RB PRKCSH GPR183 FKBPL KAT2A NEB GNB5 GTPBP4 HELLS MAP1A IL13RA1 ERRFI1 GCAT HSH2D JOSD1 ERGIC2 FASLG LIMS1 IKZF5 FBXO33 GFPT1 IRF1 GALE HCK HMGB1 KYAT3 GBP5 GNGT2 FCN1 MAP1LC3A FAS GPR35 F2R HPSE MBD3 PHIP VASH2 IPO4 GLMN FNBP4 NEFH LEF1 HNRNPDL LIM2 HLA-F IDH3A GAB2 HMGXB4 GIT2 HGD KIAA0040 FYTTD1 FRMD6 IFI16 GRK3 HIF1A JUN MIMS1 HSPG2 ERO1B GALM IFT74 RASGRP3 ECI2 HNRNPUL2 IGBP1 FYN LFNG FHL1 FYB1 GABARAP DENND5A ISCA2 LCAT LYRM4 FIZ1 GBP6 PYCR1 GRINA IFIT2 LSS FUT7 HPRT1 GPI HNRNPA2B1 GLRX HBP1 LETM1 NME3
Column: BLOODA_ADV-2025-015894-mmc3.xlsx-Gene_Sets-Unnamed_60

Genes (684): IFIT3 CYSLTR2 IL1RN GMPS SNX3 GPHN MTRR IKZF2 FTH1 SLC4A4 EXOC5 STAT2 GRAP GATD1 HIPK2 FBXO31 FOSL2 CYP2J2 GORASP2 LUC7L KLRF1 HMGA1 EFR3A LEPR GANC GPR137B LRRK2 MMD MATK HIF1A HNRNPDL MFHAS1 LRP12 PRKCQ GAK FAH SLC43A3 HUS1 HEMK1 MRPL1 IL2RB GPD1L ING4 KCTD20 ADD3 GNPDA1 GKAP1 GLE1 HMGB3 IFNG HSD17B10 GPN3 GPR15 GBP4 HIVEP2 GRK6 LRFN1 IFI30 ISG20 LMLN IWS1 LCK HLA-E FOS MRPL9 FYTTD1 LMF1 IL12A GMPPB GTSE1 FASLG EMC2 IGFBP4 RTN4RL1 IDH1 HMGXB3 LRRC47 IL27RA HERC2 MAP2K5 GNB4 KDM5A RAB3IP MAPKAPK3 MAP1S IDE QTMAN IL18R1 GCNT1 RAI2 WDR55 IRAK2 LY6E MAP3K21 FNIP2 EXOSC4 GZMA ERO1A GAS2 METTL17 ISCA2 IPO11 FHOD1 IBTK HLA-DMA FBXL8 IKZF3 KRT1 FRY HILPDA GBP6 HLA-DRA FMC1 GNPTG HSPBP1 LYRM4 GSTM1 HDAC2 FAS IFI27L2 GALE HIVEP1 MTM1 LRRC61 HMGCR LRG1 IL18BP NAPB GATA3 GCAT G3BP2 GSAP GLO1 ING3 GEM IL15 GMPPA IRF2BPL FAR2 HLA-DRB1 GPRIN3 GAPVD1 FBXO22 GANAB GK SCUBE3 NPHP4 IKZF4 LY9 HDAC7 INPP5D G0S2 FAM193B IL6R IL12RB2 KRR1 HDDC3 IMMT GCSH HMCES HMBOX1 IRAK1BP1 IER2 NUP188 LCLAT1 SAMD15 FURIN HELLS JUNB GTF3C2 LRP6 KAT6B GPR155 SLC4A2 IFI27 HDGF GNS IRF2BP2 PNMA8A GLUD1 HYAL2 MORC2 FLT3LG HADH GLB1 HPGD HKDC1 FH HOPX OCIAD1 TANC1 MGLL ESD GIMAP1 IGF2BP3 HMBS SCML4 LIPA DHRS3 IGFLR1 RTP4 HAX1 HFE LAG3 GPR171 FHIT HSCB PDLIM7 LMBR1 INO80 LPXN DCAF17 HIBCH ECT2 KLRD1 GAA FBXW4 SLC7A5 ITGAV IFITM2 FSD1 KLHL42 EMP1 HTATIP2 GFER IFT22 HIP1 RPL29 GSTO1 HID1 PJA2 MCTP1 NELFCD FBXL6 LAIR2 RGMB FKTN HEATR6 GTPBP2 LGALS3BP LRP8 IDNK GPR19 HDAC6 SAMD10 FDFT1 IGF2R LGR6 KCNJ14 PLXDC1 RPL18 MBD2 ITPKB FSCN1 GLG1 ITK RANBP10 IRF1 GALM IRF4 GRB2 GLDC GNGT2 GLA HSF1 GLCE FUS GDI1 NOL6 ID2 HCCS FMO5 IFT122 GPR146 FCGR2B HSF2 GPN1 HAGH H6PD HHAT FBXO2 GGPS1 FYN HMOX2 GP6 IL4I1 HACD4 IL2 KIF5B HNRNPL HES6 RALGPS1 GABPA NDOR1 GTF2E2 HAUS5 GALK1 NBN GZMM NEFL HIPK3 GLUL IL5RA MAP1B LTBP3 MAP7D1 EXOSC5 EXOSC2 LRSAM1 KLF9 RRAGB HDAC10 GOLGA3 FNIP1 HCLS1 FAM107B KIF3C IMPA1 INO80C GK5 GCLM KCNN4 IL13RA1 IL10RA INPP4A IL2RA FANCB KIF5C LYPLA1 KIF18A GSS EXD2 HPF1 FBL PTPN14 HERPUD1 FCGRT FOSB HLTF IPO5 JARID2 EML3 PRSS36 GIT1 GSN ICOS GLRX FKBP1B NEK3 GALNT1 NTRK1 KLF4 FUOM HELB IRS2 TMEM86B JUND ERGIC2 GRHL1 GNL3 INTS7 HEXA GPR160 CHUK ITIH4 HAUS3 HDAC5 GPRASP2 FASTKD3 GBF1 FCF1 GADD45G RNF38 GBP2 GSDMD ITGAL HHEX GTF3C4 LAPTM4B CITED4 HSD17B8 CETN2 FDX1 SETD1B GOLGA5 KLF10 GLTP KANK1 GPRASP1 ENO1 MAFK GUCD1 IRF2BP1 PHLPP2 FOXO4 GCH1 GALC MKKS HACL1 MCOLN2 GLIPR1 ENTPD4 JRK EEF1AKMT2 RPS9 HERPUD2 GATAD1 FSCN3 IRGM ITCH IFNLR1 FDPS HLA-C HLA-DMB MPG GABARAPL2 GFOD1 GSE1 HNRNPA2B1 GPR180 GPR183 GPM6B GALNT7 MARCKSL1 KAT2A GSDMB GPI HPSE GINM1 GOT1 FANCE FRMD4B EIF3B KANSL3 GNA15 FXR1 MRI1 LITAF EXO1 DRC4 MAL KLF3 HAUS4 LCP2 LLGL1 IQCB1 HSD17B11 INPP5K GGA2 PIK3R5 CORO6 HYPK IFRD1 E2F8 GNL2 MRPL34 FADD IRF7 IER3 FNDC3A RUSC1 HTR2B GABBR1 MAP3K14 MLLT11 WIZ HNRNPA1 HLA-DOA HSPA5 DPP3 KCP GGT7 FOXK1 LRCH1 ISOC1 FAM241A TCN2 GRK3 GGCT IL10 GZMK GP5 FAM8A1 INPP5E MAVS GPD2 KDM4B LSM3 CPNE3 GREB1L IL4R TMEM208 HBEGF MAP3K8 GTF3A GABPB1 ITM2A DHRS1 HBP1 GLS HPS5 FUCA1 METTL15 MRPL11 HMGN4 IGIP FKBP5 FBXL17 PPP1R15B IL6ST LRIG2 DYNLL2 EIF2D GALNT10 MIMS1 GOT2 FNDC4 FKBP2 NCOA3 KIAA1586 HAUS6 GPR68 ILKAP FLII HERC5 FER HPGDS GDPD1 LYPLAL1 EVI2A IL15RA NECAB3 GINS2 SCML2 ITGA4 HAUS2 HCN3 GNPAT EYA3 FRMD4A HAL FBXO5 HPCAL1 LIN37 GNPDA2 LHFPL2 HSPA8 F2RL2 GINS1 KCMF1 GDPD5 FKBP7 MBD6 PILRA IQGAP2 IL7R JADE2 ESRP2 IRF5 UBE2M LBR FCHO2 INVS GPR22 JAM3 LIMS1 HOMER1 INTS11 MACO1 FAM91A1 PHLDA3 FILIP1L KIF23 HIGD2A ITPR3 KIF1B ITGA5 HSPD1 HLA-G PKIA HSPA1B IFITM3 GNG8 LANCL3 LAMA5 FGL2 FBXO4 FTSJ1 GCC1 FKBP4 FXYD5 GPR18 FEZ2 IL7 IL1B GM2A ELOA HTRA2 FLOT2 FAM216A FEM1B HSPA1A FOXO3 LAIR1 NCAPG PTCH2 HSBP1 GALNT11 FYCO1 NAALADL1 GCLC CHD3 MAP3K3 MCOLN1 ITGAX MLLT1 GEMIN7 FAM50A HEG1 GDE1 LGALS8 F2R GLRX2 LIN7B GPANK1 FEM1C ITPKC LYRM9 GABPB2 IFRD2 SHMT2 GLRX3 HMG20A IPMK EZH2 OSMR KCNAB3 DNAL4 SFXN2 KDELR3 ITGA1 KLF7 GALNT2 IL16 IL11RA HES1 IFT140 GSTK1 HLA-DOB DBI HOMER2 HIC1 FHL2 ILF3 IKZF1 PTCD1 TRIB2 GPSM2 JAML FAM174A EIF4EBP2 POLD1 LARP1 KDM5B KLHL32 GMFG FAM149B1 GFI1 PSMC1 HLA-DPA1 NLRC3 FRAT1 HACD3 FUCA2 GPR65 OAF ENTPD1 WDR17 OSBPL5 HMGN5 GGH HINT3 ZFP14 HPRT1
Column: BLOODA_ADV-2025-015894-mmc3.xlsx-Gene_Sets-Unnamed_61

Genes (684): PTPN7 FASLG HAUS8 JMJD1C CHIC2 GRAMD1B FPR2 IRF1 NAMPT LMNB1 GORAB LIX1L GOLGA7 HIP1 DLGAP5 GPR137B ETS1 GRAMD1A GFI1 TMEM70 EZH2 GFOD1 FAM228B HPS1 IRAK4 LGMN FGL2 MARCKS IL7 HSP90AB1 HEMGN KDM2A XRCC3 FNTB GIMAP5 SLC17A9 GSTO1 ETFA STRADA LAG3 GGT1 GNG10 HAX1 GPR68 KDM2B GANC NME2 FRG1 HGS GNAS KCNN4 IGFLR1 GTF2A1 KIFAP3 MPHOSPH10 LRP8 ZFP36 GATA3 HMGB2 MAN2A1 GABBR1 IGSF9B LTBR ISOC1 IRAK1BP1 KALRN IGFBP6 PTGER4 HEG1 KLF7 KDM1A MAST2 KLHL21 INSR GPR160 INTS8 MCF2 FUNDC1 KEAP1 GINS1 FARP1 IL11RA KLHDC2 GRAMD4 IFT80 WDR97 HOMER2 HOMER3 GALNS FBXO5 ILF3 GPCPD1 GPR35 ID3 KRT73 HMGN3 IDH3B MAP3K3 GTF3C3 ELOVL1 FXN MAN1C1 IL16 NPTX1 KLHL22 HPCAL1 IL1RN GABARAPL1 RGS1 NFKBIL1 JMJD6 IFT27 GABARAPL2 TYW2 FAM193B COX16 PLK1 GATAD1 KNL1 HERC6 HFE GNG2 LCAT DCLRE1A FTH1 RDH5 ICAM2 P2RX7 GALNT3 GKAP1 ITM2B HRAS FYCO1 FUCA2 ICA1 HDAC7 S100A13 LRRN1 LUC7L2 FLNA LAMP2 IRF7 MCRIP2 FAM241B ERCC6L GALNT7 KRT10 ISYNA1 ITGAX PSMB9 FH GPR183 GLMP HBEGF LAT2 FYB1 HEXIM1 FAR2 LAYN DEGS1 GOSR2 HPGDS HNRNPC ITSN2 KAT7 FBXO2 JADE1 IMP4 NDUFA12 GOLPH3L GNL3 LRCH1 GGPS1 LDLRAD4 DUS4L IDH3A CHAF1A FNBP4 IFNAR2 LGALS9 KAT2A NAIP METTL18 MAVS FASN GALK1 KLF11 MARS2 IRF5 PTPDC1 IFITM3 SLC4A2 GNGT2 HRH2 GRN GPN3 FPGT MED6 FARSB FUT2 GTF3C1 HSBP1L1 GALC FBXL5 GOT1 ESM1 NDST1 HPSE INIP FAS FNDC10 PLPBP ITPKC GNE LTA HSPA1A GMCL1 FAM204A IRF4 LRRFIP1 GNAZ LRRC8C HIC2 IER3 ISCA1 ZNF141 FZD3 FES IFI44 LPP IFI27 KDM6A GEMIN7 MMAB HERC5 HMGCR FRAT2 GDPD1 HLA-DRA GABARAP NCLN HACD4 EMP3 GRK5 SLC25A28 PROSER3 SERPINB9 LIPT1 ISY1 FOXO1 SLC9A6 FKBP5 RNPS1 TELO2 GDPD3 MCTS1 PPIE GLOD4 HSP90AA1 IFIT3 GEMIN8 KDM6B GFM1 HAGHL MAMDC4 FIG4 LY86 HIRIP3 HBP1 LRPPRC GBP5 FEM1C PLAA CLTCL1 GALNT2 HPS4 ID2 HMGB3 GSTM3 FNBP1 GOT2 MADD INO80E LACTB2 NXPE3 KLRK1 FAM3C MAP3K2 IL3RA KANK1 HDAC6 GRWD1 FIP1L1 IL4R PTMS IL17RB MRPL10 IL32 GSTP1 PEPD MCAM HDLBP LILRA1 DNAJC6 IL10RB HNRNPM KSR1 GSR LIPE HSPA14 GVQW3 GIMAP2 SAMD12 IQGAP2 FNIP2 FKBPL RASGRP3 IRAK1 F2R LRRN3 FYN FRMD5 MANBAL GADD45A CSNK1D GALNT11 GTF2H4 HMBOX1 HSD17B11 HSD17B7 GCLM EIF4A1 HES6 GBE1 RAP1GAP2 FAM20B GIMAP4 LMCD1 CLEC7A GON7 MBNL2 HINT3 HS1BP3 DACT1 ICAM1 GPATCH4 GRINA SEMA4F IFI27L2 IL18R1 MGRN1 OSGIN2 LUC7L HEBP1 FDFT1 LEKR1 GDAP2 GPR25 GPM6B GPR157 KDF1 HNRNPLL GYPC GSK3A GOLPH3 FURIN MAP4K4 GLIPR2 LRRC1 MMEL1 GOLGA8A KLHL11 SMG1 NCKAP5L HLA-DOB FANCI MTA2 FKBP1B IL27RA PLXNA3 ERLIN1 KMO G3BP2 ECI1 HLA-DOA IRF3 KIF20B IMPDH2 EEA1 FAF1 GSS KLF5 GPR18 HDGF IRF2BP2 MFSD8 GEN1 ICAM3 OTUD7A FAM111A HCAR3 NME6 IFT43 IP6K1 MAN1B1 HBS1L FEN1 IL6ST ITIH4 LSM14B LIMK2 HOMER1 ITPRIP GDE1 SKI DENND5A GPSM1 HLA-DMA GGH SMG5 GNPTAB GCNT1 IFIH1 HNRNPUL2 LEPROTL1 PDCD4 KIF5B JAML IFFO1 HNRNPA0 HSD11B1 FLNB GK IL15RA KDM8 FAM193A IL4I1 GAA EIF2AK2 GPANK1 GOLIM4 GNA13 GGA3 IRGQ KCNA3 NECTIN1 ITGA4 HK2 KCNQ1 PLA2G15 HDHD5 ITM2A LGALS3BP POFUT4 GLMN IL23A TMUB2 GSN IL24 GNAI1 GABPB1 IL1R1 TIMM8A HTRA2 HEATR3 ELOVL5 GPR155 GIMAP1 HCCS ING2 HIVEP2 NOD1 GAPVD1 GSE1 MAP4K3 ICE1 IMP3 LUC7L3 FCGR2B HLA-DRB1 HIPK3 GRB2 FCGR1A KYAT3 FDX2 HSPA5 SPATA2 FHL2 KLF10 INSIG2 GIPC1 IL13RA1 CYTH2 HABP4 NTRK1 GPN1 FOXP1 GLA SLC5A3 IL2RA LAMTOR1 LANCL2 GUSB LTK GMNN IER5 IL5RA HGSNAT KDM3B IGSF8 MNAT1 EZH1 FBXO4 HPGD KIT HSD17B12 HAUS5 GNA15 HMGB1 SOCS2 GPD1L MS4A6A MEGF8 FBXW7 FAHD2A TSLIG3B KCNAB1 IL12RB1 GUCD1 UNC93B1 IL6R HMOX2 GOLGA2 RPL30 HSDL1 GCLC ITGA6 FNBP1L IL7R KDM5B IFNGR2 IL10RA HMG20B LTB MTMR11 S100P HCK FOXK2 RAB27B FBXO30 MLLT3 F8 KCTD12 ERAP1 GMIP ITGB1 JPT1 GPRIN3 HYLS1 KCTD20 KIAA0040 KLRC3 SLC8A1 EMC6 KCNH2 HADH NEK1 ITPK1 GAB3 KLHDC1 EPS15 ISCA2 FKBP2 KDM3A LCP1 FGR NDST2 HSD17B1 GBP6 MCM4 MAK16 SECTM1 GINS4 IPCEF1 LMNA GABPA IFI35 GEM FDPS IKBKE GPRASP2 MRPL46 GMPPA HOOK2 FAM199X IGF1R ID1 KANK3 GPR65 FLCN GCHFR IMPA2 HMGA1 HAT1 KLF3 GCC2 HIC1 IRS2 IKZF1 HECA GZMB LNX2 IL1B KLHL9 IKZF4 GPR34 EVI2B GSAP QTMAN RPS2 HOPX HERPUD2 IFT74 NUTF2 GPN2 IL2RG LONP2 NEU1 IRF2BP1 RHBDD1 HNRNPK GINS2 FXR2 GALNT10 PLAG1 HAUS7 GLRX ISG15 MAFB HAUS4 MAP3K14 JPT2 GLRX2 KIAA0930 MAP3K8 GRHL1 IGF2R SDK1 MCU INO80 FTSJ3 HLA-G GART NDRG1 IZUMO4 FLI1 HNRNPAB FUS MAP3K4 GLCE HAUS3 LSM10 RASD2 IER2 EMC3 JMJD7-PLA2G4B HIVEP3 FLII GADD45G HYAL3 PHLDB2 GPR135 GMFG ITGAE IDUA HLA-A GSTM4 HYOU1 SGO2 GADD45GIP1 GNPDA1 DYRK1A HSPA4 PRSS53
Column: BLOODA_ADV-2025-015894-mmc3.xlsx-Gene_Sets-Unnamed_62

Paper: PMC12305223 (part 9 of 27)
